Gene lists read by software from the paper's tables and supplementary files (Rummagene). Names were converted to human gene symbols, whatever the organism studied; row order is not kept.

Genes (6): ICAM1, CD44, TLR4, HMMR, TLR2, LYVE1
Column: ijms-26-10139.nxml-Table_1-Receptor

Paper: PMC12562768
